Paper: PMC12403939 (part 2 of 2)
Source: Rummagene, which extracts columns of genes from supplementary tables. Genes are given as human symbols even where the study used another organism, and not in the table's order.

Column: 13059_2025_3751_MOESM2_ESM.xlsx-maturing-gene
Genes (845): QPRT EIF4A1 TNFRSF21 CLINT1 TMPRSS11E MSMO1 MAP1B CDH2 MECOM TNS3 CHD9 NDUFA13 SLC3A2 RNF7 NRP2 CARHSP1 CTHRC1 FBL RIMS2 TNRC18 HSPA9 HMGCS1 MDN1 TRIL NAP1L1 POU5F1 TLE4 TDG ARL6IP1 SLC7A8 CXCR4 SOCS4 HERC5 AP1S1 CALD1 SLC1A3 GFRA1 TMSB10 HSPD1 SPTBN1 NETO2 HMGCR C1orf21 PLBD1 DGCR6 CDK6 RPRM SLC25A3 AKAP12 EZR GLI3 PHGDH ALCAM ANKRD1 SPRY4 PYDC1 H1-3 PTBP3 BAMBI BEX1 PERP APRT ILK UBE2E3 TECR CCDC80 JUN EMB RCC2 HNMT ADGRL2 GPATCH4 PLD3 CDH11 FERMT1 XBP1 TUBB2A GABARAP NQO2 PPFIBP1 CERT1 MT2A RALY WNT9B KDM6B UNC5C KRT18 WIPF1 GABRP TNNT1 CLU KIF26B FREM2 IRS4 ATP5PD TGFBI CCBE1 LEPROT IGDCC3 ISYNA1 SRSF8 ROR1 FNBP1L ZFP36L1 NAMPT GALNT6 DCN PALM2AKAP2 MTCH1 UBL3 ITGAV ARHGAP28 APELA EPHB6 CRMP1 PSMA5 CADM1 DNAJC1 TFPI ANP32E CCT2 B3GNT2 TPST2 SLC7A11 NKX1-2 PTMA DHCR24 ANK2 SEPTIN7 UNC119 HAPLN1 LGALS1 POLR3G IL6ST RPS29 ID3 FSTL1 ST6GALNAC3 LCP1 RAB31 AGPAT5 HSP90AB1 CTTNBP2 RND3 CETN2 SLC39A1 PRPS1 HSPA5 UCHL1 TLE1 FADS1 SV2A EDNRB AMIGO2 PBK CACYBP CEP290 STK26 NAE1 RBMX PSRC1 TCF4 ECI2 CD9 OST4 PTN TUBB2B ARL4A EIF1AX RAB11FIP1 COL6A1 SLCO2A1 GDF6 MPDZ GRID2 PLAAT3 COCH CNDP2 GTF2H5 PRMT2 MMD COX7A2 FAM89B KAT7 IFT57 EEF1E1 RAB3B PRDX3 NDUFB1 HNRNPM ADAMTS6 TANC1 SUCLA2 GCLM PSMB1 SLC16A10 DCTN3 MEST DRC11 DMKN ELOVL6 PRODH NARS1 STMP1 POU5F1B RTN3 CBX3 RPL8 KCTD1 FBLN1 TSPAN5 GPC3 MCTS1 RBPMS2 SLC2A3 ZNF521 EGLN3 CXCL12 ADD2 GABRB3 VPS28 LPL WNT5B IGFBP7 GNG5 CRIPTO NSA2 EPB41L2 FRG1 TOP2A CXXC5 QDPR LMO4 RRAS2 TMBIM6 CCDC3 SOX17 TSPAN6 ZNHIT1 PDK1 TNRC6B ATP5ME KCNMA1 HELLS SRC IER3 PLA2G2A WLS TCIM TMBIM4 CKAP2 FARP1 RBFOX2 CCT3 CDH3 PRSS12 YWHAZ AMOT SLC25A4 NDUFA11 AP2M1 COL21A1 IGSF3 TUBB SH3YL1 RAP1B SESN3 ARL6IP5 TMEM106C MAF APLNR ITGB5 NELFE PRDX2 CHMP3 TANC2 LRP2 ARLN NIPA1 PSMB4 S100A13 ATP2B1 FAM89A LHFPL6 NDN MT-ND6 PCDH7 TET1 LGR4 KCNE5 SERPINB9 WFDC2 CAPN2 NIPA2 KIAA1217 TRIML2 SERPINE2 GLDC CGNL1 TPD52L1 PTPRZ1 COL3A1 HMGA1 DEK PRDX5 MT-ATP8 DPPA4 GGCT BICD1 RPS24 COXFA4 PMAIP1 MICOS13 ELK3 COA4 CHCHD10 FABP5 REXO2 CALM2 H2AZ2 PLPPR5 DESI2 P3H2 USP28 ATP1B1 NPM1 APOC1 MRC2 CACNA2D2 PRSS23 TRIOBP TIMCC CD24 CA12 DENR CFAP95 CREG1 TMEM54 IFTAP ACO1 PTPN12 H2AJ ZNF462 SUMO1 SNX2 FHOD3 ADAMTS18 G3BP1 PNP SEMA5A NOL4L UQCRQ PLS3 GLTP ATP1A1 GNL3 KCTD12 PPP1R14B HMGB3 SRM LYAR RAB15 PKIG PEG10 ZNF608 ZNF428 ATP1B3 COL4A1 ITGA6 CHCHD2 NR6A1 CHMP2A CCN1 TMEM97 SDC3 PMP22 WDHD1 METTL9 CTSL LUM CTNNB1 PARVA KRT7 CLTC NFE2L3 BOC CTNNBL1 MCM5 PTPRF NPC2 TRIM71 GFPT1 IFI16 RPS27 SH3KBP1 LIN28A SKIL JARID2 HSD17B4 BEND4 LSM4 RAI14 DIO3 SDC2 DNMT3B KDR MT1G LAPTM4A MDFI DDAH2 BMP4 AZIN1 FGF2 SLC16A1 FLRT3 B2M IGF1 RPL37A MMP9 DDX1 TUT4 PCDH10 DCPH1 MGMT CIMAP3 PTCH1 HSPB1 SAT1 ZNF385A DDX39A SEC11C COMT CEBPZ FST NREP PHC1 MYO6 PALM3 ELMO1 CIRBP TMT1A THY1 PARP1 CHORDC1 RUVBL1 SNRPN ZNF281 RESF1 ITGA2 MSRB2 NEFM SNX3 RARRES2 SERINC5 MIMS2 MAML2 LIMCH1 ARHGAP29 TSLIG3A EVX1 MTA3 PKDCC HPGD MMP2 H4C3 CBR1 SLC7A5 KIF1A ANKS1A ACTB CRABP2 MT-ND4L FXR1 NUCLEOLIN HTRA1 SQLE SFRP2 GSTO1 GALNT7 HNRNPAB WWTR1 EPSTI1 FAM20A FGF13 JAKMIP2 EIF3B ETV4 TCEAL8 DDX21 DYNC1I2 TPD52 ARHGDIB LYPD6 PKIB MTHFD2 GYPC RDX HSP90B1 MYL7 ZSCAN10 TTC3 KANK1 SOCS2 PLPP3 IMPA2 COL2A1 COTL1 BBX LYN COL5A2 B3GNT7 SLIRP VSNL1 FJX1 FTL FCF1 CENPV PLPP1 PHACTR2 ITPRID2 PFN2 MAP3K1 WASF1 UBE2S MACIR HMGA2 CD47 TUBB4B FOXH1 ACLY TRIM55 MYBL2 PPP1R12A BID NES TENM4 KRT8 FRMD6 ENO2 CRABP1 MT-CO3 SOX2 MRPS34 C1orf105 COL6A3 SET ITM2C HOMER3 KLF3 RPL36A ITGA3 SEPHS1 IPO5 SMARCA2 GALNT1 CD55 ENO1 SPRY2 PRKAR2B TNC FAM184A LARP1 NQO1 GREB1L IER2 CTSV PYCARD PTGES3 S100A10 HLA-DQB1 HAND1 AHDC1 ESRP1 UQCRH ID4 OAT PHC2 ADM MAP4K4 CCT6A STMN1 RUNX1T1 REST ACTN1 AP1S2 TCEAL9 MEIS2 MYL12B NTS MXRA5 SOX4 TCEA1 TUBA1A DAAM1 TERF1 MAGED2 LAMA1 SDK1 CYP2S1 PCDH18 PDE3A MXD4 ARMCX2 CLDN10 NUDT1 ARSL DSTN PODXL NECTIN2 TLN2 PCDH17 TRNP1 NOL7 ETS1 SGK1 TPM3 DSP DCLK1 GUCY1A1 SFRP1 DOK4 MRS2 RPUSD3 NRP1 VIM PPDPF ANXA2 VCAN ACTC1 CPE BEX2 PTCHD1 NANOS3 HLA-B UGP2 CCNI GCHFR NMT1 CXCL14 PSMD14 TP53BP2 GOSR2 TRIM24 CSRP1 DHRS7 PCSK1N BMPR1A AP2S1 CAMK2N1 WDR43 HSP90AA1 KHDRBS3 IGFBP5 YARS1 STIP1 TMEM64 RELN CCT5 IGFBP2 ENY2 ATP5F1E MINDY2 AGO2 HES1 TWIST1 WASL CETN3 GPRC5B GLB1 MIF SAP18 USP14 C1QBP OAZ1 CAPN6 RYBP ZNF503 HYOU1 DMD CAST DACT1 PALLD AKIRIN1 LEFTY2 SALL1 SALL4 SULF2 SELENOW RAB13 RHOU AK4 TAX1BP3 LAMC1 HK1 CD99 BCL2L11 BLOC1S1 DCUN1D5 PAQR8 PA2G4 GGH SLC44A1 NMU IRX3 CTSC PPIC H2AZ1 PLSCR5 PRDX4 CXADR SLC7A3 MPHOSPH6 PCOLCE RGS5 INKA1 MID1 L1TD1 ALPL TKT HSPE1 CENPF SQSTM1 MGST1 NAV2 PRRT4 SCNN1A EIF2S3 SUCO NDUFC1 TSC22D1 IDH2 CCND1 APOE DNAJA2 MDK ASRGL1 LIX1 GTF2I WDR77 TOMM7 CD320 HSPA4 CLCN5 CANX KIFAP3 CTSB CKB TPM1 LRATD2 IDI1 PDPN TFAP2C TCEAL2 HMX1 CST3 NLGN4X FTH1 PKP2 EIF3J CDON EPHA4 MEX3A SHISAL2B GALNT10 FUT8 PRDM1 ERP27 SORT1 PDHB IARS1 KCNMB4 ID1 HMGB1 MSH2 MRPL40 ERGIC3 GSE1 PABPC4 NANOG ITM2B GNAI2 C1GALT1 SEMA6A BST2 SPARC GLO1 CDKN3 ST13 C1orf115 EPCAM ENC1 IDH1 PAPSS1 SPP1 SPART ANXA3 MYLK RPS21 PSIP1 USP44 NET1 AP2B1 HLA-A PPM1N JUP UQCR11 LYPD6B NDUFAB1 GATA3 KTN1 TBCA PIM2 HNRNPC ACAT2 FKBP4 NASP DLX5 VRTN PCLAF CCDC167 GAL HLA-DRB1 U2SURP JADE1 ARL5A WARS1 COMMD1 TLE3 EBPL MKRN1 ZFP42 PRDX1 S100A11 EIF4EBP1 LAMB1 BCOR AIF1L NOP16 STIL PRTG C12orf75 CNTNAP2 SOX9 SOCS1 RPL17

Column: 13059_2025_3751_MOESM2_ESM.xlsx-PGC-LC-gene
Genes (1153): WNT5B VAT1 TCF7L1 SNX24 UNC5C NETO2 FOXP1 GAL RASSF8 STK39 CILK1 ADAMTS19 PDLIM2 NOL4L PSRC1 TMEM63A HMGN1 PAIP2B KDM3B FTH1 ATRAID POU5F1B C19orf53 SLC6A6 YPEL5 AFAP1 TUBB2A PCDH1 NT5C3B L1TD1 CADM1 ARHGAP28 FJX1 ZBTB10 SLC7A8 VWA1 SLC8A1 G6PC3 SNAPC1 DNMT3B SC5D CXXC5 GJA1 SPATS2L CA8 SPINT1 KMT2C PTCHD1 FADS1 EPB41L4A KRT10 PTPRZ1 SYNE2 EZR NAV2 AGL PRODH PALM2AKAP2 SUMO1 POLR2L PPP2R5A NES KIF1C SERINC5 ITM2C PAQR8 SLC25A13 TYMS FBLN1 LAMA4 IRS4 GLDC HLA-A PHF14 PDHB S100A13 IFT57 CCDC6 SQLE AMD1 FDFT1 AATF SUCLG1 FDX1 RASD1 LRATD2 CNN3 CYCS RAB5A MEIS1 SPARC CNTNAP2 ANKS1A GRK5 POLR2G PRMT2 LYPD6 CRIPTO MLXIP USP44 PRR13 SCPEP1 SNX2 COL3A1 ARL5A ZHX2 HSPA5 TMX3 NFIB TUFT1 DCTN5 CIP2A FLOT1 CLSTN2 NFE2L3 SEPTIN7 USP32 RCAN3 CALM1 CNIH4 CLSTN3 IL17RD SNRPN FAT3 BSG SAP18 SLTM TMEM64 PSMB2 LACTB RPL27 STOX2 LDHB ARL6IP1 SACS RAPGEF2 RYBP DIPK1B CCBE1 LRP4 HLA-DQB1 BMP4 CCDC71L RGS5 RPS27 TNNT1 MAFB CLU REST ROR1 F2RL1 TXN TPST2 RBM3 RIMS2 C1orf115 ECE1 USP22 YWHAZ MBP DUT SHTN1 NME4 PTPN12 LUC7L3 PLAAT3 PWWP3B PLPP1 TSPAN5 ERP29 PLK1 GLG1 FRAS1 TCEAL4 PRDX6 GSTM3 PPP1R3B HAND1 MARCKS UBE2Q2 MFGE8 TUBGCP2 PVR BOD1L1 GSTA4 BBX PCDH17 COL23A1 C12orf57 HIKESHI GADD45A PMP22 TWIST1 PRP4K PSAP CCDC80 ZBTB44 WNT2 ST8SIA6 ST6GAL1 SEC63 EMP2 NTS BRWD3 MEIS2 HINT1 IFI16 DST CTNNAL1 SOX4 CABLES1 RANBP1 DEK TMEM59 CAMK2D SPART VAMP8 LAMA1 TECR NANOG PMAIP1 EDNRB CEMIP2 LYPLA1 LPP GLIPR2 EBP TMEM14A RAD51 HSPB1 IGFBP7 MSH2 BOC MGST3 HMGCS1 LAMTOR4 PXN RTN4 NECAB1 CHCHD10 NRP1 TRNP1 LAMP1 TMEM170A SESN3 IER2 SLC3A2 TCF7L2 GOLM1 SERPINE2 EIF5A IFITM2 LRRFIP1 CIMAP3 PCP4L1 CFAP95 AMOTL2 SGCB SLC25A4 TAGLN2 LPL SMS CSNK1E ANP32A EFEMP1 SRC SIPA1L2 TMSB4X IRAG1 HLA-C NPM1 GSTP1 TAGLN TSPAN13 SOX17 ITLN2 ABRACL TIAM1 WLS RPL6 SPTLC2 CD99 CDH11 CYP2S1 RHOC DPPA4 FRAT2 MDH1 PEA15 RTL8C CLIC1 HEY1 PPM1B ADAMTS18 TLE5 CCDC34 TGIF2 GPRC5B JUP MACIR SLC25A37 PKIB ZFAND6 CAST PTTG1 TMED9 EFNA1 PQBP1 RCC2 LIX1 TRIM28 IGFBP2 DLGAP5 TRAM2 SLC38A1 UQCRC1 PAWR HTRA1 S100A6 RAB1A CACNA2D2 ATP1A1 TCEA1 CBFA2T2 SGCE TMEM123 SEPTIN6 LAPTM4A PDK1 SOWAHD CLDN7 LMO4 GPBP1L1 NOP58 ADGRL2 SLC7A1 ACTN4 TBCB NDUFAF8 H1-10 RNF187 GPAM TGFBI CSRP2 CALD1 CIB1 KIAA1217 SLC25A16 RUFY1 SNRPD1 CDH1 APCDD1 CDCA7 CSRP1 CSTB ZNF462 SPRY2 INO80D LMNA SRGAP1 STOM FLNA MCL1 KCNMA1 PCLAF B3GNT7 RHOBTB3 NRIP1 POLR3G HMGA2 SLC16A2 LGALS1 CHD6 OAT BCOR ARL4D BZW2 GGCT CHD9 CDC26 CERT1 PSIP1 KANK3 ARL8A MGAT5 ENPP1 SRP9 VDAC2 MT-CO1 GABRA3 PIK3R2 ZNF428 ACVR1 OSBPL3 SIGMAR1 SELENOM ARPP19 KLHL18 CRHBP RPS26 FXYD6 ATP5MK SLC1A3 TNK2 ATP5MC2 HMGB1 NCBP2AS2 CMIP EIF2S2 PCDH7 OCIAD2 TMPRSS11E RPS27L BEND4 MSN ARID5B RTN3 COL14A1 COL2A1 IDI1 ALPL BCAT1 KIF5B MAPK1IP1L TNFRSF12A HMGN2 SLC44A1 YIF1A CGN FNBP1L DIO3 POLK RRAS2 RRM1 DAAM1 PEMT CAPN13 KIF9 MYL9 GSTO1 ACTG1 CEP170 COX20 RASGRP1 TCP11L1 PDIA3 RNASEH2B ETV5 CLPX FIS1 APP SNX3 NRK ASRGL1 IGFBP3 MRPL18 TMEM97 TENM4 CRABP1 NUDT3 PRKX FAM162A GNAL EPB41L5 ARF6 RAI14 EIF3M PXDN PDCD5 SIGIRR CBX3 SMARCA2 ADI1 RIPOR2 MTA3 SELENON KCTD12 PRDX4 BST2 SSB B2M EPHB6 FABP5 DDX24 KLF7 MID2 KIF3A RNASET2 ENSA GUCY1A1 SRSF9 EEIG2 TMEM256 HABP4 ULK1 S100A10 SDC2 PROM1 VPS35 GPX1 SYDE2 COX17 PARK7 HAS2 RARRES2 MARK1 CECR2 APLP2 WFDC2 SOX7 ACAT2 YPEL3 DDX5 LARP7 GPC3 GMPR RPUSD3 CRYM NCOA7 PDGFB FDPS NKX1-2 KDELR1 PYGB PAFAH1B1 PTPRD KIFAP3 TUBB2B LYPD6B LRAT KIT PPP1R12A HPGD PAFAH1B3 ATP6V0E2 TRIR NUDT15 REXO2 SLC25A44 BASP1 GPRC5A WNT3 SLCO2A1 NDUFS2 CDK2AP1 TFCP2L1 ERBB3 BNC2 WDR55 TSPAN18 CGNL1 CDKN3 FGFR1 EPB41L3 C1orf105 AMOTL1 ADAMTS9 LAMTOR5 THYN1 SRSF7 MAML2 FTL UQCRH TOMM7 CFAP97 RPL38 KRT19 SLC1A5 NME1 PLOD1 PAPSS1 CCDC85B SCARB2 IGFBPL1 COL9A2 TENT5B COXFA4 SHISAL2B PLD3 KLF4 CARHSP1 AFDN TFAP2C TP53I3 RPS10 ARHGAP42 SOCS4 ARID1B PDCD2 STK17A TRIM55 GABRP ETS1 CFDP1 COL4A6 SOX9 BOLA3 MT-ATP8 CTSC CYBA PA2G4 CDV3 CAMK2N1 PTMA WWTR1 H2AJ MAGED1 ELOVL6 RAB3B DYNC1H1 TCP1 UGP2 NDUFA3 IRX1 COL5A2 ATP5F1E PYDC1 AKIRIN1 HOXB6 ARPC2 BEX1 COL4A1 POSTN TRIM2 ESCO1 SRM NDUFAB1 C11orf96 UGCG LCP1 KIF21A ALCAM PNP GSTA2 SPATA6 CTHRC1 AHCYL1 STMN1 PGRMC1 DOCK2 LUM MYL12A EPCAM NOTCH3 BPTF LIMD2 PPP1R14B ITGA6 IVNS1ABP TMEM131L YTHDC1 LDLRAP1 MKRN1 QSER1 SOX15 EIF4A1 TMEM184B WNT6 BARD1 AKAP1 WDFY2 HYCC1 C1orf21 CHST2 ATRX WASL PHGDH KDR PARP1 SGK1 VIM CA2 SMAGP IGF1 BPNT2 JARID2 MXRA5 NEFM ATP6V1H PMEPA1 EPHB4 TPD52 SIPA1L1 HSPA8 FGF13 TSPAN3 MMP2 PUM1 ID2 SLC25A1 ATP13A2 MSMO1 SCGB3A2 MAST2 FXR1 HUWE1 MOSPD1 NRBP1 CDH2 CAPG TMEM54 ATXN2 VCAN CD81 CKAP5 PMF1 TRIM44 EPAS1 SLC12A2 PHLDA3 RASSF2 PAPSS2 SH3KBP1 RERE SDF2L1 RAB13 PPP1R9A TENM3 CYB5B TBX3 PTN FN1 LEFTY2 HELLS RNF11 NMT2 SDC4 SLC16A10 STK26 PSME2 FNDC4 UQCC5 DMD ANGPTL4 EIF2AK2 MAD2L2 FST TET1 RPS6KA5 ROGDI DOCK11 WDHD1 RPL26L1 TERF1 FUT8 NDUFB4 ESD NR2F6 NDUFA5 SFXN1 SCG5 HIVEP1 SSU72 MAN1C1 VPS36 SV2A DNAJA1 ANKRD18B BEX3 PNRC2 GDF6 HMGB3 RPS29 ARFGEF1 S100A11 NDUFAF7 CEBPZ NHERF1 TCIM PHKA1 ENY2 ZNF638 HES1 SPSB2 SFT2D2 TRPC5 SCG3 NT5C2 LIMCH1 DACT1 GTF2I H2AX SRI HSP90B1 MYL6 SUDS3 ANKRD11 PLA2G2A PABIR3 SFRP1 ZNF326 MDN1 ACTG2 TBC1D14 IMPA2 C1GALT1 CXADR SLIRP SEM1 PLBD1 EID1 PALLD CD9 POU5F1 GNAQ FAM13A CREG1 ZNF486 ITGA9 BEX2 ATP6V1C2 BUB1B B3GNT2 AKAP9 AGPAT4 KIF14 C8orf76 KRT18 SMCHD1 PRDX1 TES NIFK ZYX LRPAP1 CCDC167 TP53BP2 ATP6V1G1 CXCR4 PHTF2 ABCG2 GLO1 CDO1 RSRC2 CTTNBP2 SH3BGRL3 OLFML3 ABCD4 COL18A1 ETV4 TFAP2A ADAMTS6 PTAR1 BTF3L4 ID3 RUNX1T1 ORAI1 TIMMDC1 RPL36 PRKAB2 HUS1 ERMN SINHCAF MMD FNIP2 FKBP1A UNC119 DDIT4 MACROH2A1 ATP11A SOX2 FAM89A GSN GSTA1 LRRC23 CCND1 ANKRD1 COMMD1 CAPNS1 CCDC12 RAB15 CCN1 EPB41L2 MRPL52 NOP10 PRR15 RPA1 ESRP1 RAB11B ARPC1A PSMD8 SERBP1 P2RY6 DLX5 FLT1 TCEAL3 SAMD11 MORC4 SH3BP4 RALY MYBL2 MDK GMPS ITFG1 PRELID1 ARHGEF10 FADS2 GLUL IDH2 PCSK1N RNF214 BICD1 NECTIN2 CKAP4 FRMD6 YBX3 PRDM1 GCA SCRN1 ATP5ME MORF4L2 PTK7 MINDY2 HEBP2 SLC7A3 HS6ST1 FAM222B EI24 COL1A1 PIM2 PSMA5 PLS3 FOXN3 SENP2 UBE2B UCHL1 PODXL NRP2 ATP1B1 TCHP CERS6 RAN TMEM47 DUSP6 PKP2 TMEM51 LHFPL6 BIN1 AKAP12 RBPMS2 ITGB5 TXNDC12 LRRC59 AKAP7 DDIT4L PLEKHA1 CTNNB1 NPC2 SYNCRIP RBPJ ACTC1 RPA3 SLC4A8 ODC1 UXS1 PDPN RPL36AL PRRX1 TAC3 DUSP14 DPYSL2 IL6ST ATP2B4 GALNT1 CLCN5 EIF1B PSME1 ENO2 EMB SNX10 RDX TM7SF2 SOX11 FAM20A HEBP1 PSTPIP2 THY1 TCF4 NANOS3 RPL22L1 FREM2 RBM24 PLPP3 DCPH1 MAN2A1 GOSR2 RHOU CHI3L2 LEPROT PPP1R2 MT-ND5 GARRE1 JTB SNRPF USP28 LPAR6 NUDT11 RCN2 MIMS2 HNRNPM PLPP2 PPFIBP1 PSMA7 KRT8 PPID SUCLA2 METTL9 MAGI3 DR1 MYO10 NHP2 OTUD4 PEG10 LBH BLOC1S1 CCDC3 NRCAM RIT1 GNAS FLNB RMND1 DMKN GATA3 SAT1 DGKD NFKB2 PYCARD H3-3A TNRC6C TSC22D3 PRRC2B PRKAR2B CFLAR MEST CASTOR2 FMNL2 APRT COL4A2 CAPRIN1 ILF2 CLDN10 BAZ1A HK1 ZFP36L1 ATP2B1 SPCS1 SEPHS1 RAB6A HAPLN1 C1QBP WDR1 UNC5B NSMAF NCKAP1 IGDCC3 TMEM60 CXCL12 UBTD1 DNAJB6 CKB LPAR4 ZNF66 CRABP2 CD24 TPI1 PREPL LAMB1 ANOS1 POLR1F ZFP36L2 SOCS2 HERC5 NIPA2 GAPDH CAPN2 SUCO GLB1 SFRP2 ZFHX3 PIM1 TUBA1A ATP8A1 ADSS2 GLI3 SLC25A5 IGFBP5 NCBP2 GPX2 PFN2 AK4 ANXA3 CCND2 CD320 KLHDC2 CLSTN1 ID1 SLC25A29 MGST1 ACO1 GATAD2A TSC22D1 GNG4 CCDC28B MLEC ATOX1 LDHA CAP1 MMP9 DNAJA2 PDLIM1 CEP135 ZNF217 BTBD3 ARL6IP5 MICOS10 ERG28 RRP9 OST4 TPM4 EIF3E TXNDC17 SMARCA4 CDC14B ISL1 MSX1 BFAR AMOT CDK6 DIAPH1 BAMBI NMU TRIM5 ATG3 RAMP1 TLE4 COA6 CPE EDN1 UPP1 PPM1N CYB5A CTSL MAP4 FLRT3 YY1AP1 GREB1L ATP5MC3 DDHD1 CDKN1C AACS DOK4 OCLN TCEAL9 PSEN2

Column: 13059_2025_3751_MOESM2_ESM.xlsx-advM-LC-gene
Genes (720): OAF ITGA5 ZEB2 TMEM98 SEZ6L2 MDN1 FERMT2 IQGAP1 PRCP EMP3 ISYNA1 ZNF318 GADD45G PHGDH FYN TNC FNDC3A VIM PTMS CXADR FLRT2 H4C3 GALNT1 CDH3 HTRA1 PDCD2 TERF1 PITX1 HOXA10 EMB CNOT2 VCP RRAS2 ISL1 HELLS CACNA2D2 BOC LOXL1 TXLNG BEX1 OLA1 RESF1 BID ACTA2 DLGAP5 BEX2 ADAMTS9 USP28 HOXA13 TSPAN3 CCDC80 ANGPT2 EVL LSM8 SPATS2L NCAM1 DLG1 SPRY4 KPNA2 ASRGL1 IER3 DEK MID1 CALR SCG3 SFRP2 HOXA9 SMAGP CLSTN2 GAS1 AGTRAP ID1 NDUFA13 HAND2 LRRN1 CDC20 RDX TUBA1C NARS1 PMAIP1 BMP4 ELOVL6 C1QBP MT-ND3 SLC25A4 EDNRB CRIPTO CDH2 MAGED2 MARCKS SNAI1 ARHGAP5 TBX4 TLE3 FREM2 BASP1 WNT6 PITX2 GTF3A MAP7 EXT1 KDM6B CHSY1 SYT7 TRIM44 JUP RCC2 KIF1A SETBP1 SLC3A2 PLPP3 ROR1 CLDN6 NRP2 ATP5IF1 GGT1 EVA1B CNN1 NETO2 COL4A2 UBE2R2 MT-ND2 DNMT3B PCDH17 CRMP1 PODXL ACTC1 HOXC8 PCNA LUM DPPA4 VAMP7 HOOK2 NDUFA6 COL1A1 SOX17 IGDCC3 SHD BMP2 MRC2 MYL12B MT-CO1 BCL7C PSIP1 ALDH2 MESD HLA-A PFKP CYB5A ID3 POU5F1 PRDX6 RASL10B TFAP2A ID4 MYL12A AMOT NQO2 VRTN GREB1 NAV2 APLNR TUBB2B PERP PLPP2 PYCARD PTCH1 GGCT PCDH10 TRPA1 RHOBTB3 HOXB5 PLA2G2A ZFAND6 UBE2H CLDN7 PTN EFNB2 MFGE8 SEPHS1 AMIGO2 S100A10 RPS29 TMEM229A NEFL CKAP4 COL4A5 NDUFA3 LEFTY2 DNAJC3 TTC3 RASSF8 UNC5C MAF LSM6 MLEC PALLD HSPA5 MRPL11 TIMP3 HSP90B1 IARS1 SPARC SH3YL1 SELENBP1 WNT5B CBR1 CRHBP SEC11C KRT18 C1orf21 FTH1 KRT7 HS3ST3A1 HOXC6 NTRK3 EPHA4 CRYM MYOCD FNBP1L RPL22L1 PAWR FNIP2 IER2 THBS1 AHCYL1 ANXA2 RAB31 SFRP1 SH3BGRL3 PPIC PDLIM5 CTSL TMSB4X TFAP2C NFE2L3 APOE CERT1 ALDH1A2 PIM2 MPPED2 ERBB3 PLPP1 GNG5 ZNF516 GNAS SEC31A CEBPZ WNT5A RASGRP1 SH3PXD2A HOMER3 NDUFB1 SPINT1 RRBP1 HSPB1 COL6A3 ADAM19 VAMP8 MAN1A1 MACIR LDLR CALD1 APP LIFR TENM4 BZW1 DAB2 RPS27 KCNMB4 HOXD11 LRRFIP1 MSX2 RPS7 TMEM123 ADGRA2 DDR2 PLAAT3 SOX12 KIF5C PTPRZ1 UPP1 ISM1 CACYBP HEY1 ATP5PD TSPAN5 COL5A1 ROBO2 KAT7 ENC1 CENPU TMEM54 PLEKHO1 LGR4 B3GNT2 SSR1 UACA ST3GAL1 ATP5MC1 GOLIM4 COL27A1 MLLT3 HMGA2 PDIA6 SVIL DCHS1 LOXL2 RAB15 MT2A PPP1R14A PPP2R3A VAT1 CALCB TPD52 LEF1 MESP1 MTDH PCOLCE SEPTIN9 FEZ1 AKAP13 ST3GAL6 CEP126 RAB3B FNDC3B SNAI2 EDIL3 PGF KCTD12 PRSS8 TRPM7 DLK1 TSTD1 COMMD6 PCDH7 HOXD10 PDIA3 EPCAM TSPAN6 EPRS1 GPC6 PDCD4 GOLM1 FGF10 PRICKLE1 OAT BAALC TRIML2 MAP1B CLDN4 NPC2 TNIK CTTNBP2 EBP ACAA2 TPM4 DIAPH2 ATP5ME SULF1 MCM5 F11R CRYBA4 MYBL2 ELAPOR2 PRSS12 QSER1 SH2D4A LRFN5 RTRAF CORO1C GLRX CCNB1 KTN1 NECTIN2 RSPO2 SERPINH1 ANKS1A LY6E CENPP ST6GALNAC3 PTPRF SMAD9 CKS1B RSPO3 DAG1 SNX2 SALL4 HOXC9 TCIM TRAM2 MXD4 CADM1 HGF TBC1D1 C11orf96 CFAP298 BAMBI B2M FAM162A NHERF1 NTM RTN3 TWIST1 OCIAD2 MTPN SLC39A2 TXN RCN1 TERF2IP COX17 P4HA1 NLN LPL CCDC34 HOXB6 FRMD6 SLC7A8 SLC39A8 NME4 SOX4 RPS28 DUSP6 PDGFRA PCSK1N UNG TNFRSF12A ART5 EFNB1 ETV4 SYNM ENAH LHFPL2 TAGLN2 DACT3 DYRK2 TOP2B C1GALT1 SAP18 TENT5A ITM2C HSPE1 PLS3 SEMA6D SERPINB9 RPS21 MRPS18C SAT1 HS3ST1 AP1M2 GCHFR TMOD1 MAML3 GOLGB1 KHDRBS3 SLC7A3 STT3B FLT1 COL1A2 HPGD NPFF COPB2 HAND1 GABRB3 HDLBP BTF3L4 COMT HMMR MYO1B EVX1 GATA4 FAM13A PLK1 NUCB2 PPP3CA OSBPL8 ISG15 PRKG1 PRRX1 FERMT1 ID2 RPL38 LAMA1 NEXN CCDC88A LAPTM4A SDF2L1 MXRA7 DMKN JPT1 CPXM1 L1TD1 DCLK1 CNN3 CDK6 SLC16A10 ARL4C CTSB SACS TARS1 BMPER MYL4 MEIS2 ATF3 RCOR3 HOXA7 TPST2 ALCAM ATP2B4 NID2 UNC119 PDIA4 MACROH2A1 FN1 NOP58 CD99 EHD3 PAG1 NPY LZTS1 VCAN FAM89A ZFP42 LYPLA1 GFRA1 NEDD9 TLE1 WWC2 PRPH ZNF503 TSC22D2 PTPRD HMGCR PPIB UNC5B MAGI3 ARPC2 MDK APELA GPX7 COL4A1 SGK1 COL11A1 RAB25 CARHSP1 RPL37 ELK3 JAG1 TUBA1A HOXA11 RGS4 CTHRC1 ADAMTS1 FAT4 IGF2BP1 PPP1CB PMP22 LIPG MYL9 NDUFAB1 EID1 FTL RAP1B CALU EIF6 FBN1 AP1S2 CIBAR1 MAGED1 MIA3 PLK2 BAG2 TMEM106C LSM4 PRTG CD9 MEST NIPBL SAMD1 EZR ORAI2 DKK1 CDCA7L GABRP IGFBP2 DUT TPM2 SLIRP ABRACL LCP1 MGST1 TPST1 CHD3 BPNT2 EEF1E1 HOXB8 PPP1R2 FRAS1 ESRP1 NPY1R FADS1 PLOD2 ACAT2 NICOL1 TUBB2A SPINT2 SEPTIN11 PMEPA1 AP1S1 LAPTM4B KDELR1 ABRAXAS1 POLR3G MSN OMD CYP2S1 BICD1 HOXB7 RPRM RBFA CTSV RBM47 CDKN1C DCPH1 TBX3 TCAF1 APOC1 CXCL14 MRPS9 SEPTIN7 NDRG2 CCND2 ANXA3 HOXD9 IGFBP7 CCND1 HNRNPF CCDC90B TRMT112 PXDN SIPA1L2 COL6A1 SLC38A1 AURKB ITGAV SNF8 TCEA1 S1PR3 COX7C JTB PNP UGP2 RPL17 PRLR LAMB1 NOPCHAP1 HAPLN1 GLI3 CDX4 LPGAT1 HLA-DQB1 ADNP2 H2AZ1 PCDH19 NRP1 PARP1 ANTXR1 MCM3 COX20 SLC25A5 ITGA6 CENPV MAL2 CNTFR PTPN14 STOM RGS5 CXXC5 TIMP1 RARRES2 PHF6 NANOG DOK4 TAX1BP1 EIF4A1 NKX1-2 TOP1 COL6A2 CALM2 PLIN2 NTS HOXB9 UBE2C EMC10 FLRT3 MIF CLDN10 RGS2 IFI27L2 TIMCC MARVELD3 CYP1B1 ITPR1 KDR PPA1 CHD7 CDH11 PABPC4 CRABP1 COL6A6 UBB BUB1B CDC14B PHLDA3 SESN3 SPRED2 FSCN1 CRB2 TMEM88 ITGB1

Column: 13059_2025_3751_MOESM3_ESM.xlsx-antibodies_and_RNA_scope_probes-List_of_antibodies_and_RNAscope_probes_used_in_this_study
Genes (12): SOX2 NANOG SOX17 ISL1 TFAP2C POU5F1 TBXT TFAP2A PODXL SNAI1 PRDM1 CLDN10
